Source: Rummagene, which extracts columns of genes from supplementary tables. Genes are given as human symbols even where the study used another organism, and not in the table's order.

Genes (5): LIPE PDK4 FAS PNPLA2 GK
Column: v1.xml-Table_2-Gene

Paper: PMC5751931
